Paper: PMC2940978
Source: Rummagene, which extracts columns of genes from supplementary tables. Genes are given as human symbols even where the study used another organism, and not in the table's order.

Column: nihms-209648.nxml--Gene
Caption: inhibit cell cycle progression or promote apoptosis was increased in the CXCL14 expressing cells (**Table 2**)  Stable expression of CXCL14 in H23 cells promotes pathways that activate cell death and suppresses cell proliferationInhibitors of cell cycle progressionCDKN1CCEBPDFOXN3GAS1GAS5NDRG2NEIL1NOTCH2RBP1RBP7SEPP1SPRY1SSBP2Inducers of apoptosisBAI1BCL3CASP1CASP4IFITM1IFITM2IFITM3GLTSCR2NDRG1OGTPLAUPPARGRHOBTB2SALL2TLE1TRB2TXNIPPromoters of cell cycle progressionCCNA2CCNB1CCND3CCNE2CDCA3CDC2CDCA8CDC20CDC25ACDC27PLK1PLK2Promoters of DNA replicationCDC6CDC45LENDOGMCM10POLA2POLE4Promoters of Chromosomal assembly and cytokinesisCDCA5CENPACENPECENPOCEP27CEP55DSCC1NCAPGNCAPH2NDC80STAG3Inhibitors of apoptosisBIRC3BIRC5IL7RPTTG1OncogenesID1ID2ID3ID4EPGNMYBMYBL1MYBL2
Genes (68): EPGN CDCA3 ID2 ENDOG BIRC5 RBP1 ADGRB1 STAG3 SSBP2 PLK2 CCNA2 BCL3 CDKN1C MYB SELENOP ID4 SPRY1 CENPA NDRG2 TXNIP NOP53 CENPO CCNE2 CDC45 RBP7 MCM10 PLK1 POLE4 CEP55 NOTCH2 MYBL1 NDRG1 CDC6 RHOBTB2 IFITM1 NEIL1 CCNB1 CCND3 CASP1 PLAU IFITM2 POLA2 NCAPH2 TLE1 CENPE NCAPG CDCA8 CDC25A BIRC3 HAUS2 CDCA5 DSCC1 IFITM3 MYBL2 IL7R ID1 CASP4 PTTG1 ID3 CEBPD OGT CDC20 FOXN3 PPARG SALL2 NDC80 CDC27 GAS1

Column: NIHMS209648-supplement-1.doc-0-Gene
Caption: as described (Belinsky et al., 2006). Primer sequences and PCR conditions are described in **Tables S1 and S2**
Genes (9): PF4 CXCL3 CXCL6 CXCL1 CXCL5 CXCL16 CXCL2 CXCL12 CXCL14
